Paper: PMC6892497
Gene lists read by software from the paper's tables and supplementary files (Rummagene). Names were converted to human gene symbols, whatever the organism studied; row order is not kept.

Column: pone.0225937.s001.docx-0-Symbol
Caption: fatty acid metabolism (PANZ-007Z). The detailed gene lists are depicted in the Supplementary material **S1 File**  Table A: Gene lists for pathway-focused gene expression analysis: fatty acid metabolism. Table B: Gene lists for pathway-focused gene expression analysis: Mitochondria. Table C: Gene lists for pathway-focused gene expression analysis: PPAR Targets. Figure A: Mitochondria were sufficiently isolated from whole LM tissue. (A) After isolation of mitochondria, detecting specific proteins of mitochondrial matrix (Hsp60), cytosol (β-actin), outer (VDAC) and inner (cytochrome c) mitochondrial membrane by western blot validated the enriched number of mitochondria. (B) The isolated mitochondria were in large majority undestroyed (aside from matrix oedema related to sample processing), as visualised by transmission electron microscopy. Representative images of western blot (A) and transmission electron microscopy (B). LM: limb muscle. CTRL: control animal. PC: positive control (lysates of whole LM tissue from rats). ELVD: early left ventricular dysfunction.(DOCX)  Click here for additional data file
Genes (84): ACSBG1, ACSL6, CPT1B, ACAD10, GK, ACOT7, ECI2, ACOT8, FABP1, GCDH, MCEE, ACADSB, FABP3, SLC27A5, CPT2, FABP7, PPA1, ACAA1, GK5, PRKACB, FABP2, PRKAB2, HMGCL, PRKAG1, ALDH2, ACSM3, HADHA, MMUT, FADS1, DECR1, ACSL3, ACAD8, ACOX1, LIPE, OXCT1, ELOVL3, ACOT12, PRKACA, ACAT2, ACSF2, SLC27A2, ACADM, PRKAB1, HMGCS1, PRKAG2, DECR2, FABP4, ACOX3, MCAT, ACSBG2, ACADL, BDH2, CROT, FADS2, SLC27A6, ACOX2, ACSL4, LPL, SLC27A3, ACSL5, SLC27A4, MECR, ACOT6, BDH1, PRKAA1, ACOT9, GPD2, HMGCS2, ACAT1, ELOVL4, GK2, ACSM4, PRKAG3, GPD1, PRKAA2, ACADS, ACAA2, ACSM5, ECHS1, ACAD9, ACADVL, PECR, CRAT, ACOT1

Column: pone.0225937.s001.docx-2-Symbol
Genes (80): AQP7, PCK2, NR1H3, SRC, CHD9, CYP27A1, CDKN2C, APOA1, KLF10, NCOA3, FGR, TNFRSF1A, PPARGC1A, GK, SLC27A5, RXRG, ACSL3, EP300, CYP8B1, TGS1, MED1, PTEN, SMARCD3, SLC27A6, SLC22A5, PPARD, ACSL4, SLC27A4, CREB1, SORBS1, SIRT1, PPARA, NCOA6, ACADM, APOA5, CD36, ILK, LIFR, APOA2, CPT1B, ACADL, FABP2, CPT2, FABP7, PLTP, PPARGC1B, CREBBP, RXRB, SLC25A20, OLR1, HSPD1, HIF1A, PPARG, FABP3, ACAA2, LPIN1, APOE, TXNIP, ETFDH, CLU, FADS2, APOC3, ACOX3, PPRC1, LPL, ELN, ETFA, PYY, PCK1, MLYCD, CYP7A1, ACSL5, ACOX1, FABP1, UCP1, DGAT1, FABP4, MMP1, ADIPOQ, MMP9
